Source: Rummagene, which extracts columns of genes from supplementary tables. Genes are given as human symbols even where the study used another organism, and not in the table's order.

Genes (8): ELAVL1, EWSR1, FXR2, IGF2BP1, IGF2BP2, IGF2BP3, LIN28A, QKI
Column: fimmu-15-1455603.nxml-Table_4-RBPs

Paper: PMC11381296
